Gene lists read by software from the paper's tables and supplementary files (Rummagene). Names were converted to human gene symbols, whatever the organism studied; row order is not kept.

Genes (18): AFF4 C3 CRYBG3 OTUD7A PXYLP1 HABP2 CCDC88C PPM1J PLK1 SMG5 DLGAP1 ALK VSIG4 TRIM43B PDZRN4 DNAI3 NEFM ACTB
Column: v1.xml-Table_2-Unnamed_1

Paper: PMC5592736
